Paper: PMC3085584
Source: Rummagene, which extracts columns of genes from supplementary tables. Genes are given as human symbols even where the study used another organism, and not in the table's order.

Column: v1.xml-Table_1-Gene_Symbol
Genes (50): LAMC1 TUBB LGALS3BP LAMA4 DPP4 LTBP2 HSPG2 DYNC1H1 C3 ANXA6 THBS1 FLNA A2M MVP ANXA2 ACTB MYOF ENO1 EDIL3 FN1 ACTC1 HRNR SDCBP TGFBI ACTN1 COL1A2 STOM MSN NT5E PCOLCE LAMB1 TLN1 MYH9 GAPDH ANXA1 EMILIN1 MFGE8 ANXA5 HSPA8 PKM MYOC ACTA1 PZP VIM ACTN4 ALB MYO1C GSN CLTC COL12A1
